Paper: PMC5065774
Gene lists read by software from the paper's tables and supplementary files (Rummagene). Names were converted to human gene symbols, whatever the organism studied; row order is not kept.

Column: v1.xml-Table_2-Isozyme
Genes (11): HDAC1, HDAC4, HDAC11, HDAC2, HDAC6, HDAC9, HDAC10, HDAC7, HDAC3, HDAC8, HDAC5
